Gene lists read by software from the paper's tables and supplementary files (Rummagene). Names were converted to human gene symbols, whatever the organism studied; row order is not kept.

Genes (8): ALG6, CBR1, CHI3L2, DDX17, HOMER1, IL16, PSMG1, TNFRSF11A
Column: 1753-6561-1-S1-S141.nxml--Gene
Caption: Table **1**  Estimated parameters of the two-component mixture model for each of the ten genes analyzedCHI3L2DDX17PSPHLIL16HOMER1ALG6CBR1TNFRSF11ATGIFDSCR2

Paper: PMC2367480
